Source: Rummagene, which extracts columns of genes from supplementary tables. Genes are given as human symbols even where the study used another organism, and not in the table's order.

Genes (21): AFP, FGFR3, GATA4, LMNA, TRIM62, CDC42, FGF2, SOX5, CYP1B1, WNT2, CCND1, ALB, BMP6, ANXA2, CYP2D6, GAPDH, FOXO1, CYP1A2, SOX17, NRP2, HECW2
Column: hc9-7-e0051-s010.docx-1-Gene

Paper: PMC9974069
